Paper: PMC3596252
Source: Rummagene, which extracts columns of genes from supplementary tables. Genes are given as human symbols even where the study used another organism, and not in the table's order.

Column: 818.pdf-8-Gene; 818.nxml--Gene
Caption: greater-than-fourfold changes between Control and Rab25KD that were normalized in the Rescue cell line (**Table 1**)  Rab25-regulated gene transcriptsSIG6PCALDOBFGGAPOHAFPB4GALNT2TTRGSTA1UGT2B7FGBAQP3CUBNFBP1FGAG0S2MS4A10CFB|C2OAT—RBP4MSL3L2DTLCRABP2AREGETV4ITGA5IGFBP2
Genes (25): UGT2B7 OAT FGB TTR GSTA1 FGG RBP4 MS4A10 IGFBP2 G6PC1 SI FGA G0S2 FBP1 AREG DTL CUBN ETV4 ALDOB ITGA5 B4GALNT2 APOH AFP AQP3 CRABP2
